Paper: PMC6009798
Source: Rummagene, which extracts columns of genes from supplementary tables. Genes are given as human symbols even where the study used another organism, and not in the table's order.

Column: main.nxml--Gene
Caption: groups, and thus were not always significantly different from either group (Figure 2C–E and **Table 4**)  FDR of Supervised Differentially Expressed Genes Associated With Differentiation Processes, Innate Immunity, and Tight Junctions (Figure 2C–E)DifferentiationLYZDEFA5REG3AOLFM4MUC2MUC6CHGALGR5REG1AREG1BLCN2ImmunityBCL2L1CARD14CARD16CARD6CASP1CASP4CCL2CCL20CD70CTF1CX3CL1CXCL1CXCL12CXCL2CXCL3CXCL5CXCL8EDAEDARFOSL1IFNEIFNLR1IL10RAIL12RB2IL17REIL18IL1R1IL22RA1IL2RGIL6RIRAK3/IRAKMPIGRPRLRSEMA7ASOCS3TGFB1TLR1TLR2TLR4TLR6TMEM173TNFRSF11BTNFRSF19TNFSF13TNFSF13BTight junctionsCLDN18CLDN2CLDN15CLDN10CLDN6PARD6AMRASRASIP1JAM3F11RCGNMYL9
Genes (21): CLDN4, CLDN6, CXCL8, IL10RA, IL12RB2, IL18, IL1R1, IL22RA1, IL2RG, IL6R, IRAK3, JAM3, LCN2, LGR5, LYZ, MUC6, OLFM4, PTGER4, SI, SOCS3, TNF

Column: main.nxml--Unnamed_0
Genes (67): BCL2L1, CARD14, CARD16, CARD6, CASP1, CASP4, CCL2, CCL20, CD70, CGN, CHGA, CLDN10, CLDN15, CLDN18, CLDN2, CLDN6, CTF1, CX3CL1, CXCL1, CXCL12, CXCL2, CXCL3, CXCL5, CXCL8, DEFA5, EDA, EDAR, F11R, FOSL1, IFNE, IFNLR1, IL10RA, IL12RB2, IL17RE, IL18, IL1R1, IL22RA1, IL2RG, IL6R, JAM3, LCN2, LGR5, LYZ, MRAS, MUC2, MUC6, MYL9, OLFM4, PARD6A, PIGR, PRLR, RASIP1, REG1A, REG1B, REG3A, SEMA7A, SOCS3, STING1, TGFB1, TLR1, TLR2, TLR4, TLR6, TNFRSF11B, TNFRSF19, TNFSF13, TNFSF13B

Column: mmc1.xlsx-8_Fig_2_C-D_RPKM_superv_list-ID; mmc1.xlsx-8_Fig_2_C-D_RPKM_superv_list-Name
Caption: Supplementary Worksheets 1–8
Genes (68): BCL2L1, CARD14, CARD16, CARD6, CASP1, CASP4, CCL2, CCL20, CD70, CGN, CHGA, CLDN10, CLDN15, CLDN18, CLDN2, CLDN6, CTF1, CX3CL1, CXCL1, CXCL12, CXCL2, CXCL3, CXCL5, CXCL8, DEFA5, EDA, EDAR, F11R, FOSL1, IFNE, IFNLR1, IL10RA, IL12RB2, IL17RE, IL18, IL1R1, IL22RA1, IL2RG, IL6R, IRAK3, JAM3, LCN2, LGR5, LYZ, MRAS, MUC2, MUC6, MYL9, OLFM4, PARD6A, PIGR, PRLR, RASIP1, REG1A, REG1B, REG3A, SEMA7A, SOCS3, STING1, TGFB1, TLR1, TLR2, TLR4, TLR6, TNFRSF11B, TNFRSF19, TNFSF13, TNFSF13B
